Paper: PMC11247623
Gene lists read by software from the paper's tables and supplementary files (Rummagene). Names were converted to human gene symbols, whatever the organism studied; row order is not kept.

Column: NIHMS2000401-supplement-2.xlsx-Sheet1-Unnamed_1
Genes (243): ABCA1, ABCA5, ABCC9, ABCG1, ACKR3, ACOT11, ADCY5, ADI1, ADRB1, ADSS1, AHNAK2, AKR1B1, ALDOA, ALPK3, ALS2CL, ANGPTL4, ANK2, ANKRD1, AOPEP, AP5S1, AQP1, AREG, ARG2, ART3, ASAH1, ATF3, ATP2A2, ATP2B4, BLOC1S1, BNIP3, C12orf75, C1QTNF1, C1orf105, C4A, CARHSP1, CAV1, CCDC34, CCN2, CD44, CDK18, CDON, CEL, CFLAR, CHMP3, CITED4, CKM, CLDN6, CLGN, CLU, COL11A2, COL12A1, COL13A1, COMMD4, COMMD9, COPS9, COQ10A, COX6A2, CPT1A, CRABP2, CTSL, CUL4A, CXCL12, CXCL14, CYP2J2, DARS1, DGAT2, DLG4, DNAJA4, DOK4, DPP7, DUSP1, DUSP23, DUSP5, EDIL3, EGLN3, EML4, ENO1, ENO2, EPAS1, ERO1A, ESYT2, FAM151A, FAM162A, FAT1, FBN2, FEM1B, FGF11, FHL1, FITM1, FKBP5, FLYWCH2, FNBP1L, FNDC5, FOXO6, GALK1, GAPDH, GAS2L1, GBA1, GLYCTK, GMPR, GNG12, GPC3, GSTK1, GTF3C6, H1-0, HAPLN3, HEG1, HERC6, HIGD2A, HK2, HNRNPM, HOPX, HPCAL4, HR, HSF4, ICAM4, IFRD1, IGFBP3, IMPDH2, INSYN1, ISYNA1, ITLN1, KCNC4, KCNJ2, KDM1A, KISS1R, KLF9, KREMEN1, KRT19, LANCL2, LBH, LGR4, LMOD3, LPIN1, LPL, LRATD2, LRRC10, MACROD1, MAOA, MASP1, MDK, MEX3A, MFSD1, MLLT11, MYCN, MYH6, MYH7, MYO1E, MYOF, MYZAP, NAV1, NDRG1, NDRG4, NDUFAF8, NECTIN1, NEDD4L, NEK10, NLGN2, NMB, NPPB, NR4A1, NSG1, OLFML3, OXTR, PADI2, PAG1, PANX2, PDK1, PEBP4, PHKA1, PICALM, PITPNC1, PITPNM3, PLXNA4, PNMT, POLE4, PPFIBP1, PPL, PPME1, PPP1R13L, PROCR, PRSS35, PRXL2A, PTGDS, PTGIS, PTGS1, PTN, R3HDM2, RABEP2, RAPGEFL1, RASL11B, RELN, RORA, SCG2, SCN1B, SEMA3C, SGIP1, SH3RF3, SHISAL1, SLC12A7, SLC27A3, SLC29A4, SLC2A1, SLC2A3, SMPD1, SNF8, SORBS2, ST3GAL1, STAC, STC2, SYNGR3, SYNPO2L, SYPL2, SYT13, SYT7, TCTA, TGFA, TGFB2, THBS1, THRA, TINAGL1, TMBIM4, TMEM200B, TMTC1, TMX4, TNFRSF19, TNNI3, TP53I3, TP53INP2, TPCN1, TPD52, TRAPPC5, TXNIP, UBE2QL1, UROD, VEGFA, VWC2, VWCE, WDR62, WEE1, WIPF3, WSB1, WWC2
